Paper: PMC11419019
Source: Rummagene, which extracts columns of genes from supplementary tables. Genes are given as human symbols even where the study used another organism, and not in the table's order.

Column: nihpp-2024.09.09.612126v1.nxml-Table_1-ANTIBODY
Genes (6): ITGAM, TMEM119, PTPRC, CX3CR1, P2RY12, AIF1
